Paper: PMC12848227
Source: Rummagene, which extracts columns of genes from supplementary tables. Genes are given as human symbols even where the study used another organism, and not in the table's order.

Column: mmc1.pdf-0-Antibody_name; mmc2.pdf-8-Antibody_name
Genes (8): CDKN2A, CXCR4, GDF11, NKX2-1, PECAM1, POU5F1, PTPRC, UCN3
